Paper: PMC5080515
Gene lists read by software from the paper's tables and supplementary files (Rummagene). Names were converted to human gene symbols, whatever the organism studied; row order is not kept.

Column: GRP2016-2968106.nxml--Gene_symbol
Caption: 1036 downregulated genes. The top 10 significantly upregulated and downregulated genes were listed in **Table 2**  The top 10 up-regulated and top 10 down-regulated DEGs in ECCDK4MYBL2CCT3CDCA3CDKN3CENPFEXO1DSCC1NEK2THSD4AHNAKSIM2KCNAB1IL33TMEM40CD59PCP4ABLIM3IL11RA
Genes (19): ABLIM3, AHNAK, CCT3, CD59, CDCA3, CDK4, CDKN3, CENPF, DSCC1, EXO1, IL11RA, IL33, KCNAB1, MYBL2, NEK2, PCP4, SIM2, THSD4, TMEM40
